Paper: PMC2957471
Gene lists read by software from the paper's tables and supplementary files (Rummagene). Names were converted to human gene symbols, whatever the organism studied; row order is not kept.

Column: v1.xml-Table_3-Gene
Genes (6): NF1, RET, SDHB, SDHC, SDHD, VHL
